Paper: PMC7160128
Gene lists read by software from the paper's tables and supplementary files (Rummagene). Names were converted to human gene symbols, whatever the organism studied; row order is not kept.

Column: 41467_2020_15649_MOESM5_ESM.xlsx-SD3-Unnamed_4
Caption: Biobank (see Methods for additional details) and performed a Z-score meta-analysis for asthma with 8,**3**  Supplementary Data 3
Genes (145): AHI1 FADS1 SERPINB7 MAP2K4 TNFAIP3 GLB1 SCAF8 ZC3H12D IL33R EYA2 RAD51B POFUT4 FCER1G COL15A1 UBE2E2 SLC7A10 FURIN MYC ATG5 PAPOLG SMAD4 ATXN2 ADAMTSL3 KLF2 RCOR1 HLA-DQA1 AP1S3 BACH2 IKZF1 RIN3 TLR1 WBP1L IL6R FLG PRR5L SIK2 PRKCH MBOAT1 GSAP IL2RB FOXA3 TNFSF4 COL16A1 MECOM DYSF PTPRK SPPL3 SUOX NDFIP1 ZDHHC12 NFKBIA AQP5 GSDMB ARHGEF3 JAZF1 MUC2 DPP4 CD80 SRGAP2 OVOL1 ETS1 KIF11 NOD2 IL2RA ABCB5 TRAF1 ZNF365 IL4R RAPGEF6 PTPRC HDAC7 RASGEF1A RTEL1 TSPAN8 UBASH3A EEFSEC FOXP1 IL33 ZBTB10 BCL2L11 KLF12 CEP85 TNFRSF8 PLXNC1 PCP4 CD200R1 CD247 ABO IRAG1 GATA3 SESN1 BATF3 MYLK4 HIVEP2 PLCL1 SPATA32 RING1 HIVEP1 LBH MUC16 CADM3 TNFRSF11A ITGAV NEK6 CXCR5 TNFAIP8 TSLP CCL20 RTF1 ZBTB38 CCL22 OTULINL RERE STAT6 RUNX1 PEX14 SLC34A1 PLCL2 ACO2 UNC13D CLEC16A TBL1XR1 MAP3K8 ITPKB D2HGDH TRIM27 SMAD3 CYFIP2 LPP ADORA1 DOCK3 POLI ADAD1 OSBPL7 IL13 PITPNM2 NRROS PRAG1 RORA BCL3 RUNX3 TNFSF15 CD70 TRAP1 SENP7

Column: 41467_2020_15649_MOESM8_ESM.xlsx-SD6-Unnamed_5
Caption: <0.05, of which only four previously known loci on chromosomes 1p34.3, 2q37.3, 5q22.1, and **6**  Supplementary Data 6
Genes (175): SMAD4 SMAD3 ALX1 ARRDC1 ITPKB POFUT4 TRIM27 SMAD7 ILDR1 MED10 RUNX3 CDHR3 COL15A1 INPP5D IL6R FOXP1 NPAS3 ZC3H12D TNFSF4 RAD51B NFKBIA IL37 TNFRSF8 BACH2 FURIN PTCD2 PRR5L KIF11 MAP2K4 AREL1 FADS1 SPPL3 STAT6 TLR1 IKZF1 SOCS3 MUC2 KLF2 CCL22 HLA-DQA1 BCL3 MYC TSPAN8 NDFIP1 PDE4D KYNU PTPRK NFATC2 PLCL1 OTULINL AHI1 UBE2E2 PTPRC PRAG1 ABCB5 BCL2L11 MPND MANBA PEX14 RASGEF1A CCL20 IL2RB ADAD1 GSAP RAF1 EVI5 ATXN2 DYSF ZNF365 MBOAT1 RIN3 SENP7 TNFRSF11A PRKCH CADM3 PITPNM2 GATA3 SESN1 IL13 ITGAV TNFAIP8 MYLK4 FLG TRAP1 RTF1 IGFBP7 GSDMB CYFIP2 UBASH3A EYA2 MECOM FOXA3 PLXNC1 ABO D2HGDH PKHD1 PAPOLG DPP4 MAP3K8 AGO3 ZBTB10 ZDHHC12 RAPGEF6 EIF3H ACO2 GNA15 SPATA32 EEFSEC PLCL2 HIVEP1 MUC16 CD80 ARHGEF10 AP1S3 LBH CLEC16A IL2RA RTEL1 UNC13D ETS1 LPP KLF12 SUOX RCOR1 NPNT GLB1 WBP1L CD200R1 FOXO1 DOCK3 TRAF1 JAZF1 SLC34A1 NRROS CXCR5 OSBPL7 SCAF8 NEK6 IL4R OVOL1 ZBTB38 CD70 FCER1G ADAMTSL3 IRAG1 RORA ADAMTS4 RERE CD247 HDAC7 NOD2 ARHGEF3 RUNX1 IL33 TSLP SRGAP2 HIVEP2 IL33R COL16A1 ADORA1 SIK2 BATF3 POLI TNFAIP3 TBL1XR1 TNFSF15 SLC7A10 ATG5 SERPINB7 CEP85 RING1 AQP5 IL5RA SERTAD2 PCP4

Column: 41467_2020_15649_MOESM15_ESM.xlsx-SD13-Unnamed_9
Caption: various publicly available sources, such as the GTEx Project and eQTLGen Consortium (Supplementary Data **13**)  Supplementary Data 13
Genes (165): NEK6 KLF2 GNA15 SEC24C POLG2 DMWD CEP85 PNPLA2 DMPK RPL10A GRINA UBXN6 MFHAS1 NAPRT RIN3 ZNF683 SANBR POGLUT1 PRKCH H3-3B TNFSF13 H3C2 SLX4 PCMT1 QPCTL H4C8 H2AC8 BTN3A3 NXT2 H2BC5 PLCL2 NLRC3 SCAF8 CRYBG2 NDST2 FAM171B PDLIM4 SESN1 ACOX1 TRIM47 EVPL MAPKAPK3 MANF MPDU1 MPND GALK1 LBH BTN3A2 MAP3K8 CAND2 TRAP1 TASOR EPPK1 ADAMTSL3 DOK4 UBXN11 CD52 BLK TRIM65 PLAU ADAM19 SRGAP2 RASGEF1A NIPAL4 VPS28 H2BC12 SLC22A5 ITGAV SENP3 SYT13 RBM15B P4HA2 ZC3H12D ZNF593 NAA60 CYFIP2 TNFSF8 WBP2 TRIM38 LYRM7 UNC13D PLOD1 TP53I11 ADGRG5 DDX5 NUP43 H4C5 ARHGEF3 CCDC66 TSEN2 ITK POFUT4 CARD11 CHRNB1 DOCK3 AHI1 RAB36 UBA7 BLTP3A SIX5 FBF1 NRIP1 CNKSR1 TGFBR1 SELENOT CCDC122 FPR2 COL15A1 NMB RAPGEF6 DNASE1 HMGN4 FNDC9 CD200R1L H3C6 CEP83 CTSB CD200R1 ERI1 RBM6 ILRUN CSGALNACT2 IRF1 CLDN23 PRAG1 COL16A1 SLC22A4 UBE2E2 PLEC CHAF1A CNTROB SCUBE3 CAMK2G HIVEP1 SEC23IP ARMC2 IFRD2 FPR1 PEF1 CPSF1 CEP57L1 HYAL3 LCLAT1 TCP11 SERINC2 ZNF76 PSME3IP1 CDC42SE2 TANK MRPL38 DEF6 ZBTB4 SH3BGRL3 BTN2A1 FPR3 PSMB7 IFT38 GINM1 RAD54L2 TNFSF12 PARP10 LACC1 SUMO4 CEP95 SLC17A3

Column: 41467_2020_15649_MOESM10_ESM.xlsx-SD8-Unnamed_4; 41467_2020_15649_MOESM9_ESM.xlsx-SD7-Unnamed_4
Caption: vital capacity (FVC), the ratio of FEV1/FVC, and peak expiratory flow (PEF) (Supplementary Data **8**)  Supplementary Data 8
Genes (53): MAP3K8 MAP2K4 BCL3 CCL22 NEK6 ADAMTSL3 SMAD7 CD80 DPP4 ARHGEF3 COL16A1 SRGAP2 ABO RIN3 PAPOLG CD70 PLXNC1 PRAG1 COL15A1 SESN1 TNFSF15 CYFIP2 FOXP1 SOCS3 AHI1 CD200R1 EYA2 PCP4 MBOAT1 DOCK3 RAPGEF6 MPND LBH GNA15 MECOM RAF1 ZC3H12D KLF2 HIVEP1 HIVEP2 CEP85 POFUT4 ITGAV SCAF8 UBE2E2 RASGEF1A TRAP1 PRKCH FOXA3 DYSF PLCL2 UNC13D TNFRSF8

Column: 41467_2020_Article_15649.nxml--Nearest_Gene_s
Caption: to both datasets and a total of 88,486 cases and 447,859 controls (Supplementary Table **1**)  66 loci identified for asthma in meta-analysis of the UK Biobank and TAGCTNFRSF8CEP85COL16A1SRGAP2LBHPAPOLGDYSFDPP4ITGAVRAF1PLCL2UBE2E2DOCK3ARHGEF3FOXP1CD200R1CD80MECOMLOC105377462RAPGEF6LOC105379185CYFIP2HIVEP1MBOAT1CASC15HIST1H4H/BTN3A2LOC101929285SESN1AHI1HIVEP2ZC3H12DSCAF8LOC105375130SGK223MAF1/SHARPINCOL15A1TNFSF15NEK6ABOMAP3K8RASGEF1AFUT11PRDM11PLXNC1LOC107984576PRKCHRIN3ADAMTSL3TRAP1CCL22C17orf74/SPEM2MAP2K4CEP95/DDX5UNC13DSOCS3SMAD7GNA15MPNDCD70KLF2BCL3FOXA3FPR3/LOC105369197EYA2LOC101927745PCP4
Genes (54): TRAP1 ADAMTSL3 RIN3 COL15A1 PRKCH DYSF CCL22 PRAG1 CD70 COL16A1 KLF2 ABO ITGAV PAPOLG RAPGEF6 MAP2K4 NEK6 PLCL2 AHI1 TNFRSF8 HIVEP2 RASGEF1A MBOAT1 MPND FOXP1 CD80 SESN1 DPP4 SMAD7 GNA15 RAF1 LBH SCAF8 FOXA3 EYA2 CEP85 MECOM HIVEP1 PRDM11 POFUT4 SOCS3 UBE2E2 ZC3H12D PCP4 UNC13D CYFIP2 TNFSF15 ARHGEF3 CD200R1 BCL3 DOCK3 MAP3K8 PLXNC1 SRGAP2

Column: 41467_2020_15649_MOESM6_ESM.xlsx-SD4-Unnamed_4
Caption: meta-analysis for asthma with 8,365,359 SNPs common to both datasets and a total of 88,**4**  Supplementary Data 4
Genes (122): NFATC2 SMAD3 PTPRC TNFSF4 IL4R CCL20 KIF11 MUC16 TLR1 ADORA1 INPP5D ETS1 IKZF1 D2HGDH RAD51B CADM3 CD247 FADS1 ATG5 TBL1XR1 ILDR1 PKHD1 IL2RA ZBTB10 BCL2L11 POLI FURIN ZNF365 TNFAIP3 AQP5 EVI5 HLA-DQA1 FLG ZBTB38 UBASH3A LPP HDAC7 SUOX MED10 TNFAIP8 FCER1G SLC34A1 NOD2 BATF3 ITPKB SPPL3 TNFRSF11A ADAD1 RUNX3 PITPNM2 SPATA32 PTPRK ARRDC1 MYLK4 IRAG1 FOXO1 AREL1 IL5RA IL13 NFKBIA OVOL1 MYC RING1 IL33 RORA IGFBP7 STAT6 AGO3 IL2RB ZDHHC12 OSBPL7 ARHGEF10 BACH2 WBP1L MANBA TSPAN8 IL33R OTULINL GSDMB RCOR1 NPAS3 KYNU SERTAD2 PTCD2 CLEC16A PEX14 IL6R GATA3 PDE4D RTEL1 ACO2 NPNT SLC7A10 TRAF1 TSLP ABCB5 EIF3H TRIM27 SERPINB7 CXCR5 SMAD4 CDHR3 JAZF1 RTF1 ALX1 IL37 PRR5L RUNX1 SENP7 NRROS MUC2 GLB1 KLF12 ADAMTS4 GSAP AP1S3 RERE NDFIP1 EEFSEC SIK2 PLCL1 ATXN2

Column: 41467_2020_15649_MOESM7_ESM.xlsx-SD5-Unnamed_4
Caption: also imputed GWAS summary statistics in the TAGC using only subjects of European ancestry (19,9**5**)  Supplementary Data 5
Genes (55): FOXP1 COL15A1 RIN3 DOCK3 MBOAT1 SRGAP2 DYSF MAP2K4 FOXA3 PCP4 RASGEF1A PAPOLG RAPGEF6 PRAG1 PLCL2 ZC3H12D CD200R1 PLXNC1 GNA15 TNFSF15 KLF2 PRKCH ADAMTSL3 MPND CYFIP2 CD70 NEK6 TNFRSF8 MECOM RAF1 TRAP1 SESN1 BCL3 CD80 MAP3K8 CEP85 SOCS3 SCAF8 UBE2E2 HIVEP2 UNC13D SMAD7 HIVEP1 ERC2 CCL22 ARHGEF3 PIK3R3 COL16A1 ITGAV AHI1 EYA2 DPP4 ABO POFUT4 LBH

Column: 41467_2020_15649_MOESM4_ESM.xlsx-SD2-Unnamed_4
Caption: Supplementary Data 1. The GWAS analysis in the UK Biobank included 64,538 cases and 3**2**  Supplementary Data 2
Genes (124): PLCL2 ADAD1 OSBPL7 SOCS3 SLC34A1 FLG GATA3 GLB1 NFKBIA TNFRSF11A ZDHHC12 HLA-DQA1 ZBTB38 RUNX3 SPPL3 PEX14 CD247 NOD2 IL4R IL7R RAPGEF6 RORA CD200R1 TRAF1 SLC7A10 OTULINL RAF1 MUC2 TNFRSF8 TRAF3 MUC16 ETS1 RERE FOXA3 STAT5B HDAC7 FCER1G TNFSF4 SERPINB7 RTEL1 D2HGDH DPP4 SIK2 IL13 ZNF217 ADORA1 PRR5L AHI1 UBAC2 CXCR5 TNFSF15 TLR1 TBL1XR1 ITPKB ZBTB10 CD70 NCF4 BCL3 ZC3H12D IL33R TESPA1 CYFIP2 CCL20 ARRDC1 KIF11 SESN1 SCUBE3 OVOL1 TGFBR1 KYNU H2BC5 IL2RA MAP2K4 STAT6 ADAMTSL3 CD80 IL6R IL33 PTCD2 NEK6 DCAF1 NFATC2 SCAF8 DYSF BATF3 TSPAN8 MYO9B BRAP ABCB5 GSAP COG6 SRGAP2 COL16A1 LPP RAD51B ADAMTSL4 TSLP JAZF1 TNFAIP8 KLF12 POLI FADS2 MYC IRAG1 CADM3 PLXNC1 RUNX1 GSDMB BACH2 PHF5A CLEC16A PTPRK PTPRC TRIM27 GNA15 ZNF365 RYBP TNFAIP3 LBH MPND SMAD7 SMAD3 ITPKA SPATA32
